Paper: PMC3593794
Gene lists read by software from the paper's tables and supplementary files (Rummagene). Names were converted to human gene symbols, whatever the organism studied; row order is not kept.

Column: v1.xml-Table_1-Gene
Genes (5): ARX, DCX, NDE1, PAFAH1B1, YWHAE
